Paper: PMC4311021
Gene lists read by software from the paper's tables and supplementary files (Rummagene). Names were converted to human gene symbols, whatever the organism studied; row order is not kept.

Column: main.nxml--Gene_Symbol
Caption: stability scores. The algorithm for NormFinder has been described by Andersen et al. [14]. **Table 3**  Ranking of the Genes by Tissue Type and AlgorithmACTBACTR3B2MCALM2CHCHD1GAPDHGUSBIPO8MRPL19⁎NDFIP1POLR2APPIA⁎PUM1RPL37ARPLP0rRNA18sSF3A1⁎TBP
Genes (14): ACTB, RPLP0, RPL37A, POLR2A, B2M, NDFIP1, IPO8, TBP, CHCHD1, PUM1, GAPDH, GUSB, CALM2, ACTR3
